Paper: PMC7982545
Gene lists read by software from the paper's tables and supplementary files (Rummagene). Names were converted to human gene symbols, whatever the organism studied; row order is not kept.

Column: Table_7.XLSX-DE-piRNA-Target_genes_ortholog_in_human
Caption: ortholog in human and related to AD, was predicted to be targeted by cel-miR-85-3p (**Supplementary Table S7**)  Click here for additional data file
Genes (12): DNAJC13 DRD2 VPS13A PRKCD TAF1 GRIA3 ABCB1 TPI1 RAB39B GSK3B SLC2A3 GBA1
